Paper: PMC10579094
Gene lists read by software from the paper's tables and supplementary files (Rummagene). Names were converted to human gene symbols, whatever the organism studied; row order is not kept.

Column: 41591_2023_2598_MOESM2_ESM.xlsx-ST6-Unnamed_1
Caption: The trial was centrally activated on **1**  Supplementary Table 1. Toxicity/adverse events for the BR.36 study-evaluable patients (n = 50). Supplementary Table 2. Treatment-related adverse events of the BR.36 study-evaluable patients (n = 50). Supplementary Table 3. Overview of anatomic location of target and non-target lesions (all registered patients). Supplementary Table 4. Summary of RECIST and iRECIST responses in the trial cohort. Supplementary Table 5. Sequencing metrics for plasma and matched WBC DNA NGS. Supplementary Table 6. Plasma variants detected by NGS and their cellular origin. Supplementary Table 7. ctDNA kinetics and molecular response classification. Supplementary Table 8. Post hoc analyses of ctDNA response and RECIST response concordance using different baseline maxMAF thresholds. Supplementary Table 9. Sequencing metrics for tumor tissue NGS. Supplementary Table 10. Plasma variants detected in matched tumor tissue NGS
Genes (23): ARID1A CSF1R ATM ERBB2 KIT FGFR1 PIK3CA BRAF POLD1 POLE BRCA2 CDH1 MYC PDGFRA ROS1 BRCA1 NRAS BRIP1 RET TP53 KRAS ALK APC

Column: 41591_2023_2598_MOESM2_ESM.xlsx-ST10-Unnamed_1
Genes (11): BRCA1 APC CSF1R ATM MYC TP53 POLD1 ARID1A KRAS PDGFRA BRAF
